Paper: PMC12508683
Gene lists read by software from the paper's tables and supplementary files (Rummagene). Names were converted to human gene symbols, whatever the organism studied; row order is not kept.

Column: CPR-58-e70058-s001.docx-1-1-S25_predicted_target_genes
Genes (131): FOSL1, CEP104, NXPH3, LAT, SPAAR, DOK6, SHOX, PRTG, POLI, MBD5, SLC17A2, LUM, ACTR6, GOLT1B, ZNF550, PEX13, KCTD15, DNAH11, MFAP3, VWA2, DGKK, HEMK1, CECR2, PRRC1, RBL1, PNLDC1, TTC39A, MAX, CELF6, RBM45, KLF5, LASP1NB, FFAR2, DMGDH, MED7, R3HCC1, GABRG1, PABPC5, PANX1, RNF141, MED15, KCNAB3, TMEM260, HNRNPUL2, DMRT1, UBE2C, FRZB, TSPO2, SNX16, RBL2, ASPHD2, LRRC19, CRTAM, MSH4, TOR1AIP1, ZNF878, LRRC27, PELP1, ZDHHC15, ZNFX1, OIP5, LIN52, TMEM41A, PRKG2, MAGEB4, ZNF350, CENPF, TRPM3, SUN1, MUC17, CNIH4, OR1S1, ENKUR, PTBP3, AQP4, MAPRE1, FAM110B, CNIH1, CTDNEP1, ARL14EPL, MAVS, P2RX3, COA5, DSC2, TBC1D4, NIP7, ZBTB3, MPDU1, WAPL, KRTAP4-12, IL36B, PTGR2, LRP11, DOCK5, MUC7, PELO, WWOX, TIPIN, SNX31, HMOX2, PRL, CHURC1, UBE2F, DLGAP5, BRWD1, OR2T29, RMDN3, SNCB, CRIPTO, EDN3, PGM2, CFAP44, VPS37D, CDH8, TRABD, CD164, CCDC34, VCPKMT, TTC21B, SH3YL1, GTF3C2, SNURF, ARG1, GABARAPL2, FOXM1, GRIK5, WASHC5, GIMAP4, SLC30A9, HSD17B4, GGA2

Column: CPR-58-e70058-s001.docx-2-5-V31_predicted_target_genes
Genes (182): DMP1, PASK, EGLN1, LURAP1L, ATMIN, TAB3, CCSER1, GP1BA, ATP2B1, IFRD2, DDX55, FPR1, CCDC40, SGTB, TUBGCP4, OR10T2, CPEB2, XYLT2, RMND5A, HLA-DPA1, ALG2, LDB2, BLOC1S1, TBL1XR1, SENP5, SLC2A4, ANKRD34C, TMEM43, LRP8, FAM151B, IGFBP7, CD300E, LBR, MDP1, NPVF, CYP2R1, PPM1M, KLHL20, NPPA, ACAD10, CELF5, C9orf40, LRTM2, ATG101, OR51D1, PSMC6, WDR3, SPMIP2, EPHB2, NR4A3, GATAD2B, GPR19, AKAP7, TMED4, SPAAR, STRN, SLC17A8, TMEM184B, ZNF213, SOSTDC1, CDK2AP1, ZFAND4, AIF1, OR6P1, H2AZ2, ZNF695, ISCA2, DNAH12, MINAR1, DCHS2, ATRX, P2RY12, GPR158, ZDHHC20, ZNF750, PRICKLE1, PABPN1, SNX9, CSMD3, UTP25, OR11H4, SNRNP27, ADIPOR1, SLC9A1, MYOCD, MRRF, ALKBH6, MTAP, RFC5, SYK, BMPR2, IARS1, CIMAP1C, SPATA6, CNTNAP5, GJD3, IFI44, ZNF682, YARS2, DCDC1, GMCL1, CHD1, ANKRD63, ADCY7, IKZF2, SLC9A4, INTS8, ABHD17C, E2F3, EPDR1, RBM12, ALOX15, ZFP42, ABHD5, ANKHD1, POLI, CALR, ANP32E, RAB2A, HARBI1, TMEM181, PRDM4, CLEC9A, DUSP1, TBC1D26, PLEKHH1, ANKRD28, ZNF451, ENTHD1, ABITRAM, MAS1, ARVCF, NDFIP2, BCAS1, NUP50, LRP6, EEF1AKMT1, COLEC10, SRPX2, SLC9B1, SNAPC1, CYRIB, ASPHD2, TMX1, SLC20A1, PATE1, IER5L, NRBF2, CLMP, KATNAL1, PROX2, UFM1, GALNT2, AIPL1, CCL16, DLG3, CELF6, GALNT15, TCP11L2, ZNF677, GABPB2, VPS50, ARL5A, RAPH1, DLG2, UBE2E1, KLHL14, CTDSPL2, NR3C1, SMIM10, BCL2L2-PABPN1, TECTB, ESD, PABPC1L2B, ATP10A, ARPC3, FBP2, ZNF397, PRKG2, NYAP1, LDHC, FABP2

Column: CPR-58-e70058-s001.docx-3-Gene
Genes (35): MRPL40, GART, YTHDC2, FAM50A, PSME4, POLR3G, C2CD5, PPP4R1, MRPL44, ADSS2, EIF4E, TSNAX, CMTR1, SARS2, MCTS1, HLA-C, ANAPC5, LLGL1, MRPL45, GADD45GIP1, SAE1, VAT1, MRM3, MRPL48, SRFBP1, IFITM3, PRPF38A, EHMT1, PTK2, COPS7B, TFCP2, PLK1, ASH2L, MRPL51, TCF25

Column: CPR-58-e70058-s001.docx-5-Antibody
Genes (5): DUSP1, PECAM1, CD34, GAPDH, PTK2
